Source: Rummagene, which extracts columns of genes from supplementary tables. Genes are given as human symbols even where the study used another organism, and not in the table's order.

Genes (548): ABHD2, ABRACL, ACADSB, ACAP1, ACER2, ACP3, ACP4, ACRBP, ACSS1, ACYP2, ADA, ADAM15, AGO4, AHR, ALCAM, ALPK1, ANAPC11, ANKRD13D, ANKRD22, ANKRD6, ANXA1, ANXA9, AP1S3, APAF1, ARHGAP42, ARHGDIB, ARHGEF6, ARL16, ARL3, ARL8A, ARPC1B, ARRB1, ARRDC1, ASL, ATOSA, ATOSB, ATOX1, ATP12A, ATP13A3, ATP1B1, ATP7B, ATP8B1, AXL, B3GAT3, BAD, BAIAP2, BAIAP3, BBOX1, BBS1, BBS9, BCAM, BCAR3, BCL2L14, BCL2L2, BEX1, BICDL2, BIN2, BMF, BMPR1B, BORCS7, BPHL, BSPRY, C11orf52, C19orf81, C1orf53, C4orf33, C5AR1, C5AR2, CACNA2D4, CADM1, CADM4, CALCOCO1, CASP8, CATSPERZ, CAVIN2, CCDC102A, CCDC85C, CCNG2, CCNO, CCS, CCSER2, CD24, CD99, CDC50B, CDK17, CDKN1A, CELA1, CELSR1, CEP170B, CEP89, CFAP54, CHIA, CHKA, CHMP4C, CHRM3, CHRNE, CIB2, CITED1, CKMT1A, CLDN1, CLDN3, CLSTN1, CNN2, CORO1B, COX19, COX7A1, COX7A2L, CPM, CPNE8, CREB3, CREB3L4, CRELD1, CRIP2, CST6, CSTA, CTBS, CTF1, CTSB, CTSF, CTSL, CXCL16, CXorf38, CYB5D2, CYP39A1, CYP4F22, CYP51A1, CYTH3, DAZAP2, DBNDD1, DCAF6, DEFB1, DGKH, DHCR24, DIAPH2, DIPK1B, DLL1, DNASE1, DOCK3, DOK4, DPPA5, DPYD, DYNC2I1, DYNC2I2, DYRK1B, ECI2, EFNA1, EFNA5, EHD4, EID1, ELK3, ELOVL3, EMILIN2, EML3, ENTPD6, ENTREP1, EPAS1, EPGN, EPHA7, EPS8L2, ERAP1, ERBB3, EVA1B, EVPL, FAIM, FAM241B, FBXL7, FBXO2, FBXO44, FBXW9, FDFT1, FDPS, FERMT1, FES, FGFR2, FGGY, FHL2, FLCN, FMC1, FMO4, FOXA1, FOXO1, FOXO3, FRY, FRYL, FSTL3, FZD10, FZD6, GADD45A, GCNT2, GDF6, GFRA2, GFRA3, GGT6, GLI3, GLIPR1, GLO1, GMDS, GNAI1, GPC3, GPR137, GPR143, GPX1, GPX4, GRAMD2A, GRAMD4, GREB1L, GRHL2, GRN, GSDMA, GSE1, GSTK1, GUCY2C, H1-10, H2AC20, H2AJ, HAGHL, HAND1, HBEGF, HDAC5, HEATR5A, HEY1, HINT2, HOXA9, HR, HSD17B8, HYAL4, HYCC1, ID2, ID4, IDI1, IFITM1, IFNG, IFT122, IGF1R, IGFBP5, IKBIP, INF2, ING4, INPP5E, IRF5, IRS1, IRX3, IRX4, ITGA3, ITGA6, JAG2, JDP2, KBTBD11, KCNF1, KCNJ15, KCNK1, KCTD14, KCTD17, KDM4B, KDM7A, KIAA0930, KIF1C, KIF26B, KIF27, KIF3C, KIFC2, KIFC3, KLHDC9, KLHL24, KLHL42, KRCC1, KREMEN2, KRT19, L3MBTL1, LAGE3, LAMC2, LDHA, LETM2, LGR4, LHFPL2, LIN7B, LNPEP, LONP2, LPGAT1, LRP10, LRRC66, LRRC8A, LRRC8D, LY6G6C, LZTS2, MADD, MAP1LC3A, MAP1LC3B, MAP3K8, MAPK13, MAPK4, MARCHF8, MATK, MBOAT2, MCRIP1, METTL26, MFAP5, MFSD6, MGAT5B, MICAL2, MMP11, MMP15, MORN2, MROH1, MRTFA, MT1A, MTHFR, MTMR8, MTURN, MXD4, MXRA8, MYADM, MYL3, MYL6, MYL9, MYO1D, MYO7B, MYOZ1, MZT2B, NAALADL2, NATD1, NDRG1, NDRG2, NEK11, NFATC1, NIPAL2, NIPAL4, NOS2, NQO1, NR2F2, NRBP2, NRIP1, NUCB2, OSBP2, OSBPL10, OSBPL2, OTULIN, P2RY1, PABIR3, PAK3, PAQR4, PARP4, PARP9, PAXX, PC, PCCB, PCK2, PDE4DIP, PDE7A, PDGFA, PDIA2, PDLIM2, PEMT, PGAP2, PGF, PHF1, PHGDH, PKNOX2, PLA2G10, PLBD1, PLEKHA7, PLEKHH1, PLEKHM3, PLPP2, PLXNA3, PM20D2, PMEPA1, PNKD, POPDC3, PPARG, PPFIBP2, PPM1M, PPM1N, PPP1R15A, PPP1R16A, PPP1R37, PPP1R9B, PRELID2, PRICKLE1, PRKCZ, PRPSAP1, PRRG4, PRSS12, PRSS16, PSAT1, PSCA, PSME2, PTMA, PWWP2B, PWWP3B, PYCR3, QPCT, RAB15, RAB36, RAB3IP, RAB4A, RAI1, RALGPS1, RASSF3, RASSF6, RBM3, RCAN1, RELL1, RGS12, RGS20, RHBDL1, RIMS2, RIPOR1, RNASE1, RNASE4, RNASET2, RNF103, RNF135, RNF144B, RNF215, RNLS, RPS6KB2, RTKN, S100A1, S100A11, S100A6, SAG, SAMD10, SAT1, SEC24D, SELENOM, SELENOP, SERINC2, SERPINB8, SGCB, SGMS1, SGPP1, SH2D3A, SH3BP1, SH3PXD2B, SH3RF1, SH3YL1, SHISA4, SHISA8, SHMT1, SIGIRR, SIX4, SLC15A2, SLC16A10, SLC16A9, SLC19A1, SLC19A3, SLC1A4, SLC22A15, SLC22A23, SLC23A1, SLC30A3, SLC33A2, SLC35G2, SLC36A2, SLC44A2, SLC44A3, SLC4A9, SLC50A1, SLC52A3, SLC5A5, SLC66A1, SLC7A4, SMIM1, SNX31, SOCS3, SORT1, SOX4, SPEF2, SPINT2, SPP1, SPTB, SRGAP3, SRPK3, SSBP2, SSH3, ST3GAL3, STYK1, SUCLG2, SUFU, SULF1, SULT4A1, SUSD1, SYDE1, SYTL1, TAMALIN, TANC1, TBX2, TESK1, TET3, TEX15, TGFB1, TGM3, THNSL2, TIAM1, TLCD5, TLE2, TLE5, TLN1, TM7SF2, TMC8, TMEM106B, TMEM154, TMEM218, TMEM37, TMEM59, TMEM63B, TMSB10, TMSB4X, TMUB1, TPD52, TPK1, TPM4, TPRA1, TRAPPC5, TRAPPC6A, TRIM68, TRPC1, TTC21A, TTC23, TTC39A, TUBB2B, UCP2, UNC13B, USP20, UST, VPS28, VPS9D1, VTCN1, WBP1, WDR31, WFDC2, WNT4, WNT7A, WTIP, XKRX, YPEL5, ZBTB4, ZC3H12C, ZDHHC13, ZHX1, ZNF316, ZNF428, ZNF512B, ZNF664, ZNF688, ZNF76, ZSWIM4
Column: 12864_2019_6044_MOESM1_ESM.xlsx-cluster4-Hsa_symbol
Caption: Based on the analysis of DEG (FDR 0.**1**)  Table S1. DEGs across the stages from porcine embryos on Day 8, 10, and 12, respectively. (XLSX 2707 kb)

Genes (681): AAMDC, ABCC1, ABCC3, ABL1, ABR, ABTB2, ACOT11, ACVR2A, ADAM28, ADAMTSL3, ADGRA3, ADGRE5, ADGRG1, ADORA1, ADORA2B, AFAP1L2, AGAP1, AGT, AHDC1, AIF1, AJUBA, ALAD, ALKAL2, AMOT, ANGPTL4, ANKRD13B, ANKRD52, AOX1, AP1M1, APBB2, APP, ARHGAP22, ARHGAP28, ARHGAP36, ARHGAP4, ARHGEF10L, ARMC9, ARSB, ARSL, ASAP3, ATP10B, ATP9A, B3GALNT2, B3GLCT, B3GNT7, B4GALT1, B4GALT4, BACE2, BAMBI, BATF3, BCAR1, BCAT1, BCL2L11, BEX4, BHLHE41, BICC1, BMP2K, BNIP3L, BPNT2, BTG2, C1QTNF12, C1QTNF2, C1QTNF4, C1QTNF5, CABCOCO1, CABP4, CABP7, CACNG6, CALCRL, CAMK2N1, CAPG, CARNS1, CASP10, CASP3, CBLB, CBX4, CCDC136, CCDC148, CCDC157, CCDC181, CCDC85B, CCDC87, CCDC92, CCN3, CCND1, CD40, CD58, CD59, CDC42EP5, CDCA7, CDH3, CDK18, CDK2AP2, CDK6, CDO1, CDR2, CDSN, CEBPA, CELSR2, CEP55, CFAP52, CHD1L, CHIC2, CHN2, CHPF, CHRNA4, CHRNA9, CHST14, CIART, CIDEA, CILP2, CISH, CITED2, CKB, CLDN23, CLDN6, CLDN9, CNPY3, CNTNAP5, COL8A2, CORO2A, CPT1A, CRELD2, CROT, CRTAC1, CRTC2, CRYBA1, CRYBG1, CST3, CWH43, CXXC5, CYP26A1, CYS1, DAG1, DAPP1, DDIT4, DDR1, DERL3, DGKA, DHRS3, DIPK2A, DISP2, DLC1, DLGAP1, DLX1, DLX2, DLX5, DLX6, DNAH7, DNAI7, DNAJC6, DNASE2, DNMT3B, DOCK5, DSC3, DTX2, DUOX1, DUSP4, DZANK1, E2F2, ECHDC3, EFHD2, EFNB1, EGR1, EIF2AK2, ELAPOR1, ELAVL3, ELF4, ELK4, ELOVL7, EMSY, ENO3, ENPP1, ENTPD8, EPB41L4B, EPHA2, EPHA4, EPOR, ERMP1, ERO1B, ETV4, EXD1, EXTL2, F2R, FAM110B, FAM110C, FAM111B, FAM186B, FAM222B, FAM3D, FAT1, FBXW10B, FGD1, FGF2, FGL2, FHDC1, FHL3, FLNC, FLYWCH1, FMNL2, FNDC3A, FOSL1, FOXI3, FOXP1, FRMD3, FRMD4A, FSCN1, FUT9, FZD3, FZD5, GABRP, GADD45B, GALM, GAPDH, GATA3, GBX1, GCNT3, GCNT4, GDF11, GDF15, GDPD5, GFAP, GFPT1, GGTA1, GJA1, GLCE, GLRX, GLUL, GNA14, GNAS, GNAT1, GNG4, GOLM1, GOLM2, GOT2, GPC1, GPC5, GPLD1, GPR146, GPR152, GPR158, GPR176, GPR183, GPRIN3, GPX7, GRAMD1A, GRB10, GRIN2D, GRM4, GSAP, GSKIP, GSR, GYG2, HAMP, HDHD3, HERPUD1, HES1, HK1, HNMT, HOMER1, HOXA10, HOXB3, HOXC13, HPCAL4, HSD3B1, HSH2D, HSPA4L, HSPA5, HSPA6, HSPB1, HUNK, HYOU1, ICAM1, ID1, ID3, IFT172, IFT74, IGDCC4, IGSF8, IKZF4, IL20RA, INCA1, INHBA, INHBB, INS, IQSEC2, ITGB2, ITGB5, ITM2C, ITPKC, ITPR1, ITPR2, JADE2, KCTD11, KCTD12, KIAA0040, KIF5C, KIFAP3, KLF2, KLF4, KLHDC7A, KLHL9, KMT2A, KSR1, LACC1, LAMA3, LAMA5, LCLAT1, LDOC1, LEP, LHPP, LIF, LIMD2, LITAF, LOXL2, LRCH1, LRRC58, LYPD6, LYPD6B, LYSMD2, MAGED1, MAN1C1, MANF, MANSC1, MAP2K5, MAP3K1, MAP3K14, MAP7, MAPKBP1, MASP2, MBNL3, MCC, MCF2L, MCUR1, MDM2, MEGF6, MEX3A, MEX3B, MFSD12, MGAT2, MGAT5, MID1, MIDN, MISP, MISP3, MKRN3, MMP25, MPST, MSANTD3, MTCL2, MUC5B, MYH7, MYL7, MYO18A, MZB1, MZF1, NAA60, NAV2, NCKAP5, NECTIN2, NEDD4L, NEFL, NEFM, NEO1, NEURL1, NFKBIE, NGF, NHS, NKAIN2, NME5, NME7, NOCT, NOL4L, NPB, NR2E1, NSMF, NTF4, OAT, OAZ2, OBSL1, OCIAD2, OGFRL1, OLFML2A, ORAI1, ORAI3, OSBPL3, OSBPL6, OSCP1, OSR1, PAK6, PALM, PALM2AKAP2, PANX1, PAPSS1, PARD3B, PARD6G, PATZ1, PBX2, PCDH1, PCSK6, PDCD4, PDE10A, PDE2A, PDE4A, PDIA6, PEAK1, PFKM, PFN1, PGC, PHC2, PHETA1, PHLDB2, PI4KB, PITPNM2, PKIA, PKM, PLA2R1, PLAGL2, PLB1, PLCXD2, PLEK2, PLEKHA1, PLEKHN1, PLET1, PLOD3, PLP1, PLPP1, PLS3, PLSCR3, PLXNB2, PLXND1, PM20D1, PNPLA2, POLE4, POPDC1, POSTN, POU2AF3, POU2F2, POU6F1, PPIF, PRAF2, PRICKLE3, PRKAB2, PRKCE, PRKD2, PROB1, PROCR, PROM2, PROSER2, PRPF40B, PRRT3, PRSS8, PSRC1, PTGFR, PTHLH, PTPN1, PTPN12, PTPRU, RAB19, RAB20, RAB31, RAB6B, RAB7B, RAP1B, RARA, RASD1, RAVER2, RBKS, RBPMS, REEP6, REPS1, RFX3, RFX7, RHOBTB1, RIC8B, RIPOR2, RNF11, RNF149, RNF182, RNF183, RNF217, RNF43, RNFT2, ROM1, RPP25, RRBP1, RTL5, RXRA, S100A13, S100A5, SAMD11, SAMD15, SAMD4A, SATB2, SAXO6, SCAMP5, SCARA3, SCARF2, SCML2, SCML4, SCNN1D, SDF2L1, SELENBP1, SELENOW, SEMA3C, SEMA3E, SEMA4D, SEMA5A, SEMA7A, SEPTIN8, SERPINE1, SERTAD2, SERTAD4, SFT2D2, SFXN2, SGCE, SGMS2, SH3BGR, SH3BP2, SH3BP5, SHC3, SHROOM3, SIDT1, SIK2, SIPA1L1, SIX1, SLC20A2, SLC22A17, SLC25A12, SLC25A20, SLC25A21, SLC26A4, SLC26A9, SLC27A3, SLC35B2, SLC35E2B, SLC37A1, SLC38A2, SLC39A10, SLC39A6, SLC41A1, SLC44A1, SLC45A3, SLC60A1, SLC66A2, SLC6A6, SLC7A1, SLC7A11, SLC7A6, SLPI, SMAD1, SMAD5, SMAD6, SMAD9, SMOX, SORBS2, SOWAHC, SOX5, SP6, SPAG6, SPOPL, SPRYD3, SRC, SRM, SSBP3, SSH1, SSX2IP, ST6GALNAC3, STAMBPL1, STARD5, STAU2, STK17B, STK26, STK39, STON2, SUGCT, SUSD4, SUSD6, SYN2, SYNE2, SYNPO, TANC2, TAOK2, TAP1, TAT, TBC1D19, TBX1, TCEA3, TCEAL8, TCF7L1, TCF7L2, TCN2, TCP11L2, TEC, TF, TFAP2A, TFAP4, TFCP2L1, TFDP2, TFE3, TGM2, TIAM2, TICAM2, TIFA, TIMD4, TIMP3, TIMP4, TINAGL1, TLE6, TLNRD1, TM4SF5, TMEM139, TMEM140, TMEM229A, TMEM229B, TMEM244, TMEM263, TMEM38A, TMEM40, TMEM98, TMOD2, TMPRSS2, TMTC1, TNFAIP8, TNFRSF12A, TNIP2, TOR3A, TP53, TP63, TRIB1, TRIM3, TRIP6, TRPV4, TRPV5, TSEN34, TSPAN1, TSPAN2, TSPAN33, TTC28, TUBB2B, UAP1, UBE2B, UBXN11, UCP3, UNC13D, UNC5B, UPK1B, UPK2, UPK3B, URAD, UROD, USP2, USP43, VGF, VSIG1, WBP1L, WEE1, WHRN, WNK2, WNT5A, WNT6, WNT7B, WNT9A, WWC3, XBP1, YPEL2, ZFHX3, ZFPM1, ZMYM3, ZNF260, ZNF385A, ZNF444, ZNF514, ZNF644, ZNF672, ZNF697, ZNF768, ZNF792, ZNRF3, ZSWIM6, ZYX
Column: 12864_2019_6044_MOESM1_ESM.xlsx-cluster5-Ssc_symbol
Caption: Based on the analysis of DEG (FDR 0.**1**)  Table S1. DEGs across the stages from porcine embryos on Day 8, 10, and 12, respectively. (XLSX 2707 kb)

Genes (717): AAMDC, ABCC1, ABCC3, ABL1, ABR, ABTB2, ACOT11, ACVR2A, ADAM28, ADAMTSL3, ADGRA3, ADGRE5, ADGRG1, ADORA1, ADORA2B, AFAP1L2, AGAP1, AGT, AHDC1, AIF1, AJUBA, ALAD, ALKAL2, AMOT, ANGPTL4, ANKRD13B, ANKRD52, AOX1, AP1M1, APBB2, APLF, APP, ARHGAP22, ARHGAP28, ARHGAP36, ARHGAP4, ARHGEF10L, ARMC9, ARSB, ARSD, ARSF, ARSL, ASAP3, ATP10B, ATP9A, B3GALNT2, B3GLCT, B3GNT7, B4GALT1, B4GALT4, BACE2, BAMBI, BATF3, BCAR1, BCAT1, BCL2L11, BEX4, BHLHE41, BICC1, BMP2K, BNIP3L, BPNT2, BTG2, C11orf24, C1QTNF12, C1QTNF2, C1QTNF4, C1QTNF5, C1orf54, C3orf52, C8orf34, C8orf48, CA2, CABCOCO1, CABP4, CABP7, CACNG6, CALCRL, CAMK2N1, CAPG, CARD18, CARNS1, CASP10, CASP3, CBLB, CBX4, CCDC136, CCDC148, CCDC157, CCDC181, CCDC85B, CCDC87, CCDC92, CCN3, CCND1, CD40, CD58, CD59, CDC42EP5, CDCA7, CDH3, CDK18, CDK2AP2, CDK6, CDO1, CDR2, CDSN, CEBPA, CELSR2, CEP55, CFAP52, CHD1L, CHIC2, CHN2, CHPF, CHRNA4, CHRNA9, CHST14, CIART, CIDEA, CILP2, CIMAP3, CISH, CITED2, CKB, CLDN23, CLDN6, CLDN9, CLMB, CNPY3, CNTNAP5, COL8A2, CORO2A, CPT1A, CRELD2, CROT, CRTAC1, CRTC2, CRYBA1, CRYBG1, CST3, CWH43, CXXC5, CYP26A1, CYP4B1, CYS1, DAG1, DAPP1, DDIT4, DDR1, DERL3, DGKA, DHRS3, DIPK2A, DISP2, DLC1, DLGAP1, DLX1, DLX2, DLX5, DLX6, DNAH7, DNAI7, DNAJC6, DNASE2, DNMT3B, DOCK5, DSC3, DTX2, DUOX1, DUSP15, DUSP4, DZANK1, E2F2, ECHDC3, EFCAB10, EFHD2, EFNB1, EGR1, EIF2AK2, ELAPOR1, ELAVL3, ELF4, ELK4, ELOVL7, EMSY, ENO3, ENPP1, ENTPD8, EPB41L4B, EPHA2, EPHA4, EPOR, ERMP1, ERO1B, ERVV-1, ERVW-1, ETV4, EXD1, EXTL2, F2R, FAM110B, FAM110C, FAM111B, FAM186B, FAM220A, FAM222B, FAM3D, FAT1, FBXW10B, FGD1, FGF2, FGL2, FHDC1, FHL3, FLNC, FLYWCH1, FMNL2, FNDC3A, FOSL1, FOXI3, FOXP1, FRMD3, FRMD4A, FRY, FSCN1, FUT9, FZD3, FZD5, GABRP, GADD45B, GALM, GAPDH, GATA3, GBX1, GCNT3, GCNT4, GDF11, GDF15, GDPD5, GFAP, GFPT1, GGTA1, GJA1, GLCE, GLRX, GLUL, GNA14, GNAS, GNAT1, GNG4, GOLM1, GOLM2, GOT2, GPC1, GPC5, GPLD1, GPR146, GPR152, GPR158, GPR176, GPR183, GPRIN3, GPX7, GRAMD1A, GRB10, GRIN2D, GRM4, GSAP, GSKIP, GSR, GYG2, H2BC21, HAMP, HDHD3, HERPUD1, HES1, HK1, HLA-A, HNMT, HOMER1, HOXA10, HOXB3, HOXC13, HPCAL4, HSD3B1, HSH2D, HSPA4L, HSPA5, HSPA6, HSPB1, HUNK, HYOU1, ICAM1, ID1, ID3, IFT172, IFT74, IGDCC4, IGSF8, IKZF4, IL20RA, INCA1, INHBA, INHBB, INS, IQSEC2, ITGB2, ITGB5, ITM2C, ITPKC, ITPR1, ITPR2, JADE2, KCTD11, KCTD12, KIAA0040, KIF5C, KIFAP3, KLF2, KLF4, KLHDC7A, KLHL9, KMT2A, KSR1, LACC1, LAMA3, LAMA5, LCLAT1, LDOC1, LEP, LHPP, LIF, LIMD2, LITAF, LOXL2, LRCH1, LRRC58, LYPD6, LYPD6B, LYSMD2, MAGED1, MAN1C1, MANF, MANSC1, MAP2K5, MAP3K1, MAP3K14, MAP7, MAPKBP1, MASP2, MBNL3, MCC, MCF2L, MCUR1, MDM2, MEGF6, MEX3A, MEX3B, MFSD12, MGAT2, MGAT5, MID1, MIDN, MISP, MISP3, MKRN3, MMP25, MPST, MSANTD3, MTCL2, MUC3A, MUC5B, MYH6, MYH7, MYL7, MYO18A, MZB1, MZF1, NAA60, NAV2, NCKAP5, NECTIN2, NEDD4L, NEFL, NEFM, NEO1, NEURL1, NFKBIE, NGF, NHS, NKAIN2, NME5, NME7, NOCT, NOL4L, NPB, NR2E1, NSMF, NTF4, OAT, OAZ2, OBSL1, OCIAD2, OGFRL1, OLFML2A, ORAI1, ORAI3, OSBPL3, OSBPL6, OSCP1, OSR1, PAK6, PALM, PALM2AKAP2, PANX1, PAPSS1, PARD3B, PARD6G, PATZ1, PBX2, PCDH1, PCSK6, PDCD4, PDE10A, PDE2A, PDE4A, PDIA6, PEAK1, PFKM, PFN1, PGA5, PGC, PHC2, PHETA1, PHLDB2, PI4KB, PITPNM2, PKIA, PKM, PLA2R1, PLAGL2, PLB1, PLCXD2, PLEK2, PLEKHA1, PLEKHH1, PLEKHN1, PLET1, PLOD3, PLP1, PLPP1, PLS3, PLSCR3, PLXNB2, PLXND1, PM20D1, PNPLA2, POLE4, POPDC1, POSTN, POU2AF3, POU2F2, POU6F1, PPIF, PRAF2, PRICKLE3, PRKAB2, PRKCE, PRKD2, PROB1, PROCR, PROM2, PROSER2, PRPF40B, PRRT3, PRSS8, PSRC1, PTGFR, PTHLH, PTPN1, PTPN12, PTPRU, RAB19, RAB20, RAB31, RAB6B, RAB7B, RAP1B, RARA, RASD1, RAVER2, RBKS, RBPMS, REEP6, REPS1, RFX3, RFX7, RHOBTB1, RIC8B, RIMBP3, RIPOR2, RNF11, RNF149, RNF182, RNF183, RNF217, RNF43, RNFT2, ROM1, RPP25, RPS4X, RPS6, RPSA2, RRBP1, RTL5, RXRA, S100A13, S100A5, SAMD11, SAMD15, SAMD4A, SATB2, SAXO6, SCAMP5, SCARA3, SCARF2, SCML2, SCML4, SCNN1D, SDF2L1, SELENBP1, SELENOW, SEMA3C, SEMA3E, SEMA4D, SEMA5A, SEMA7A, SEPTIN8, SERPINE1, SERTAD2, SERTAD4, SFT2D2, SFXN2, SGCE, SGMS2, SH2D4A, SH3BGR, SH3BP2, SH3BP5, SHC3, SHROOM3, SIDT1, SIK2, SIPA1L1, SIX1, SLC20A2, SLC22A17, SLC25A12, SLC25A20, SLC25A21, SLC26A4, SLC26A9, SLC27A3, SLC35B2, SLC35E2B, SLC37A1, SLC38A2, SLC39A10, SLC39A6, SLC41A1, SLC44A1, SLC45A3, SLC60A1, SLC66A2, SLC6A6, SLC7A1, SLC7A11, SLC7A6, SLPI, SMAD1, SMAD5, SMAD6, SMAD9, SMOX, SORBS2, SOWAHC, SOX5, SP6, SPAG6, SPOPL, SPRYD3, SRC, SRM, SSBP3, SSH1, SSX2IP, ST6GALNAC3, STAMBPL1, STARD5, STAU2, STK17B, STK26, STK39, STON2, SUGCT, SUSD4, SUSD6, SYN2, SYNE2, SYNPO, TANC2, TAOK2, TAP1, TAT, TBC1D19, TBX1, TCAF2, TCEA3, TCEAL8, TCF7L1, TCF7L2, TCN2, TCP11L2, TEC, TF, TFAP2A, TFAP4, TFCP2L1, TFDP2, TFE3, TGM2, TIAM2, TICAM2, TIFA, TIMD4, TIMP3, TIMP4, TINAGL1, TLE6, TLNRD1, TM4SF5, TMEM139, TMEM140, TMEM229A, TMEM229B, TMEM244, TMEM263, TMEM38A, TMEM40, TMEM98, TMOD2, TMPRSS2, TMTC1, TNFAIP8, TNFRSF10A, TNFRSF12A, TNIP2, TOR3A, TP53, TP63, TRAPPC14, TRIB1, TRIM3, TRIP6, TRPV4, TRPV5, TSEN34, TSPAN1, TSPAN2, TSPAN33, TTC28, TUBB2B, UAP1, UBE2B, UBXN11, UCP3, UNC13D, UNC5B, UPK1B, UPK2, UPK3B, URAD, UROD, USP2, USP43, VGF, VSIG1, WBP1L, WEE1, WHRN, WNK2, WNT5A, WNT6, WNT7B, WNT9A, WWC3, XBP1, YPEL2, ZFHX3, ZFPM1, ZFTRAF1, ZMYM3, ZNF2, ZNF260, ZNF385A, ZNF444, ZNF514, ZNF644, ZNF672, ZNF697, ZNF768, ZNF77, ZNF792, ZNRF3, ZSWIM6, ZYX
Column: 12864_2019_6044_MOESM1_ESM.xlsx-cluster5-Hsa_symbol
Caption: Based on the analysis of DEG (FDR 0.**1**)  Table S1. DEGs across the stages from porcine embryos on Day 8, 10, and 12, respectively. (XLSX 2707 kb)

Genes (1554): A1CF, AAMDC, ABCC3, ABCC6, ABCG4, ABHD15, ABI2, ABL1, ABR, ABTB2, ACOD1, ACOT11, ACP2, ACP5, ACRBP, ACSF2, ACSL5, ACSS1, ACTA2, ACVR2A, ACYP2, ADA, ADAM15, ADAMTS1, ADAMTS5, ADAMTSL1, ADAMTSL3, ADAP2, ADCY6, ADD1, ADGRA3, ADGRE5, ADGRG1, ADORA1, ADORA2B, ADRA1B, AEBP1, AFAP1L2, AGAP1, AGBL2, AGO4, AGPAT1, AGT, AHDC1, AIF1, AJUBA, AK4, ALAD, ALDH1A3, ALDH1L1, ALDH9A1, ALKAL2, ALPK2, ALPK3, AMIGO2, AMOT, AMOTL1, AMPD2, ANGPT2, ANGPTL4, ANK2, ANKH, ANKRD13B, ANKRD52, ANKRD53, ANKRD6, ANKS4B, ANXA2, ANXA3, ANXA8, AOX1, AP1M1, APBB2, APLP1, APOE, APOH, APP, AQP5, ARHGAP22, ARHGAP23, ARHGAP28, ARHGAP4, ARHGAP42, ARHGDIG, ARHGEF10L, ARHGEF2, ARHGEF6, ARL13B, ARL3, ARMC2, ARMC9, ARRB2, ARSB, ARSL, ASAP1, ASAP3, ATF3, ATG16L2, ATOSB, ATP10B, ATP1B1, ATP2A3, ATP6V1B1, ATP9A, ATRNL1, AXL, B3GALNT2, B3GLCT, B4GALT4, BACE1, BAIAP2, BAIAP2L2, BAMBI, BATF3, BBS1, BCAP29, BCAR1, BCAR3, BCAS1, BCHE, BCL2L11, BCL2L14, BCL3, BCL9, BEX1, BEX4, BGN, BHLHA15, BHLHE40, BHLHE41, BICC1, BICDL2, BIN2, BLVRA, BMAL2, BMF, BMP1, BMP2K, BMP4, BMP7, BMPR1B, BNIP3L, BPNT2, BRICD5, BST2, BTG2, C1QL4, C1QTNF12, C1QTNF2, C1QTNF4, C1QTNF5, C1S, C2CD4B, C3, C5AR1, C5AR2, CA12, CABCOCO1, CABLES1, CABP4, CABP7, CACNB3, CACNG6, CADM4, CALCOCO1, CALCRL, CALHM6, CALML4, CARD10, CARD19, CARNS1, CASP10, CASP7, CASTOR1, CAVIN2, CAVIN4, CBLB, CBX4, CBX6, CCDC106, CCDC136, CCDC148, CCDC157, CCDC170, CCDC181, CCDC191, CCDC28B, CCDC30, CCDC42, CCDC85B, CCDC87, CCDC92, CCER2, CCL11, CCN2, CCND1, CCS, CD247, CD276, CD320, CD40, CD44, CD55, CD99L2, CDC14B, CDC42EP2, CDC42EP4, CDCA7, CDCA7L, CDH16, CDH3, CDH6, CDK18, CDK2AP2, CDKN1A, CDR2, CDSN, CEACAM1, CEBPA, CELA1, CELSR2, CEP55, CERCAM, CERS4, CES1, CFAP45, CFAP52, CFAP54, CFAP69, CFB, CFD, CFP, CGNL1, CGREF1, CH25H, CHD1L, CHIC2, CHKA, CHN2, CHRD, CHRNA4, CHRNA9, CHST14, CHSY1, CIART, CIDEA, CIDEC, CILP2, CISH, CITED1, CKB, CKMT1A, CLBA1, CLCN2, CLDN1, CLDN23, CLDN3, CLDN9, CLIC6, CLIP2, CLMN, CLSTN1, CLU, CNKSR2, CNN1, CNNM2, CNTNAP5, COL12A1, COL17A1, COL21A1, COL23A1, COL4A1, COL4A2, COL4A5, COL7A1, COL8A2, COLEC12, COQ8A, CORO2A, COX7A1, CPN1, CPT1A, CPXM1, CREB3, CREB3L2, CREB3L4, CRELD1, CRTAC1, CRTC2, CRTC3, CRYBA1, CRYBG1, CRYM, CSPG5, CST3, CTBS, CWH43, CXXC5, CYP26A1, CYS1, CYTH3, DAAM2, DAB1, DAG1, DAPP1, DDIT4, DDR1, DDR2, DECR1, DEFB1, DENND11, DENND2A, DENND2B, DEPTOR, DERL3, DES, DGKA, DGKE, DGKH, DHCR24, DHCR7, DHRS3, DIRAS2, DISP2, DIXDC1, DKK3, DLC1, DLGAP1, DLX1, DLX2, DLX5, DNAH7, DNAJC22, DNAJC6, DNASE2, DNMT3B, DNTT, DOCK5, DOK4, DOP1B, DPPA5, DPYD, DRC12, DRC9, DRD4, DSC3, DSE, DTX2, DUOX1, DUSP1, DUSP22, DUSP4, DUSP9, DYNLT3, DZANK1, E2F2, EBPL, ECE1, ECHDC3, EDAR, EDNRB, EEPD1, EFCAB7, EFEMP2, EFHD1, EFNA1, EFNA5, EFNB1, EGFLAM, EGR1, EHD4, EHHADH, EID1, EIF4E3, ELAPOR1, ELAVL3, ELMO1, ELOVL7, EML3, EMP3, EMSY, ENG, ENO3, ENPP1, ENTPD8, ENTREP1, EPAS1, EPB41L2, EPB41L4A, EPB41L4B, EPGN, EPHA2, EPHA4, EPHB4, EPHB6, EPHX1, EPOR, EPS8L2, EPS8L3, ERAP1, ERBB3, ERGIC1, ERICH3, ERMP1, ERO1B, ESM1, ESPN, ETNPPL, ETV4, EVA1A, EXD1, EXTL2, F2, F2R, F3, FAM107B, FAM110B, FAM110C, FAM111A, FAM111B, FAM124A, FAM174B, FAM184A, FAM186B, FAM20A, FAM20C, FAM222B, FAM3D, FAM89A, FAS, FBLN1, FBLN2, FBXL2, FBXL7, FBXO24, FBXO32, FBXW10B, FBXW5, FCGRT, FCHO1, FCHSD1, FERMT1, FES, FETUB, FGD1, FGF10, FGFR2, FGL2, FHDC1, FIGNL2, FIZ1, FKBP10, FKBP7, FLVCR1, FLYWCH1, FMNL3, FN1, FNDC10, FOS, FOSL1, FOXA2, FOXA3, FOXI3, FOXJ1, FOXO4, FOXP1, FREM2, FRMD3, FRMD4A, FRMPD3, FSTL3, FUT4, FUT9, FXYD3, FXYD6, FYB2, FZD1, FZD3, FZD5, GABRD, GABRP, GADD45B, GALNT12, GALNT15, GAMT, GAPDH, GATA1, GATA4, GATA5, GBX1, GCK, GCNT4, GDF11, GDF15, GDF6, GDPD1, GDPD5, GEM, GFAP, GFRA3, GGACT, GGT7, GGTA1, GHR, GJA1, GJB1, GLCE, GLI3, GLIPR1, GLIPR2, GLUL, GNAI1, GNAT1, GNG2, GNMT, GOLIM4, GOT2, GPC1, GPC3, GPC5, GPLD1, GPR137, GPR146, GPR152, GPR158, GPR173, GPR176, GPR183, GPR27, GPR39, GPRIN3, GPT, GPT2, GPX1, GPX3, GPX7, GPX8, GRAMD1A, GRAMD1B, GRAMD2A, GRB10, GREB1, GRHL2, GRK3, GRM4, GSAP, GSE1, GSKIP, GSR, GSTK1, GSTO1, GUSB, GXYLT2, GYG2, GZMA, HAAO, HABP2, HACD1, HAMP, HBEGF, HDAC7, HDGFL3, HDHD3, HECA, HEG1, HERPUD2, HESX1, HEY1, HEYL, HHIP, HID1, HK1, HMGN3, HNF4A, HNMT, HOMER1, HOPX, HOXA10, HOXB3, HOXC13, HPCAL4, HSD3B1, HSH2D, HSPA4L, HSPA6, HSPB1, HSPG2, HTRA4, HUNK, HYAL1, HYAL3, HYAL4, HYKK, ICAM1, ID1, ID2, IER3, IER5L, IFI30, IFI44L, IFNG, IFNGR1, IFNGR2, IFT122, IFT172, IFT22, IFT25, IFT74, IFT80, IGDCC4, IGF1, IGFBP2, IGFBP5, IGFBP6, IGSF11, IGSF23, IGSF3, IGSF8, IGSF9, IHH, IKBIP, IKZF4, IL17RC, IL20RA, IL27RA, IL2RG, IL4R, INAFM1, INCA1, INHBA, INHBB, INPP5J, INS, INSR, IQSEC2, IRAK3, IRF1, IRF7, IRX4, ISG15, ISG20, ITGA2, ITGA3, ITGA6, ITGAL, ITGB2, ITGB3, ITGB5, ITGB6, ITIH4, ITM2C, ITPKC, ITPR1, ITPR2, JADE2, JAG1, JAK3, KANK2, KCNAB3, KCNE1, KCNE3, KCNJ15, KCNK6, KCTD11, KCTD12, KCTD17, KHDC3L, KHDRBS3, KIAA0040, KIAA1614, KIF12, KIF19, KIF1C, KIF27, KIF5C, KIF9, KIFAP3, KIFC3, KIRREL3, KLB, KLF2, KLF4, KLHDC7A, KLHDC8B, KLHDC9, KLHL13, KLHL23, KLHL9, KLK5, KLK9, KRCC1, KRT10, KSR1, LACC1, LAMA1, LAMA3, LAMA5, LAMB1, LAMC2, LCLAT1, LDHA, LDHD, LDLRAD3, LDLRAP1, LDOC1, LEF1, LENG9, LEP, LETM2, LGALS3BP, LGALS7, LHB, LHFPL3, LIF, LIMCH1, LIMD2, LITAF, LMO2, LMTK3, LNPEP, LOXL2, LOXL4, LPAR6, LRCH1, LRFN3, LRP1, LRRC46, LRRC58, LRRC8A, LXN, LY6G6C, LYPD6, LYPD6B, LYSMD2, MADD, MAGEE2, MAGEH1, MAL, MAL2, MAN1A1, MAN1C1, MANBA, MAP1LC3A, MAP2K5, MAP3K1, MAP3K14, MAP3K5, MAP6, MAP9, MAPK13, MAPK4, MAPKBP1, MAPRE3, MASP2, MBOAT1, MBOAT2, MBOAT7, MCC, MCCD1, MCF2L, MCUR1, MDM2, MEGF6, MEST, MEX3A, MEX3B, MFAP5, MFGE8, MFHAS1, MFSD12, MFSD6, MGAT5, MGAT5B, MICAL2, MIDN, MINDY4, MISP, MISP3, MKRN3, MLF1, MMP11, MMP14, MMP15, MMP2, MMP23B, MMP25, MORN2, MORN3, MOV10, MPDZ, MPST, MSANTD3, MSI2, MTCL2, MTSS1, MTTP, MTURN, MUC4, MUC5B, MVP, MXD4, MXI1, MXRA7, MYADM, MYH14, MYH7, MYL7, MYO18A, MYO1D, MYORG, MYOZ1, MYRF, MZB1, MZF1, NAA60, NADK2, NAPSA, NAV2, NBL1, NCCRP1, NCKAP5, NCKAP5L, NEBL, NECTIN2, NECTIN4, NEDD4L, NEFL, NEFM, NEK11, NEO1, NEURL1, NEURL2, NFKB1, NFKBIE, NGF, NHERF2, NHERF4, NHS, NID2, NINJ1, NIPAL1, NIPAL2, NIPAL4, NKAIN2, NKX2-8, NMB, NME5, NME7, NNAT, NOCT, NOG, NOL4L, NOTCH2, NOTCH3, NOX4, NOXA1, NPB, NPEPL1, NPHP1, NPR1, NQO1, NR1H3, NR2E1, NR2F2, NR5A2, NRBP2, NRG1, NRG2, NRIP1, NRP2, NSMF, NTF4, NUMBL, NUP62CL, OAZ2, OBSL1, ODAD4, OGFRL1, OLFML2A, OLFML3, ORAI1, ORAI3, OSBP2, OSBPL3, OSBPL5, OSBPL6, OSCP1, OSMR, OSR1, OSR2, P2RY1, P3H1, P3H4, P4HA1, P4HA3, P4HTM, PACC1, PAK3, PAK6, PALM, PALM2AKAP2, PAM, PANX1, PAPPA, PAPSS1, PAPSS2, PAQR5, PAQR7, PARD3B, PARD6G, PARP3, PATZ1, PBX2, PC, PCDH1, PCOLCE, PCSK6, PCYOX1L, PDE10A, PDE2A, PDE4A, PDE4B, PDE4D, PDE6C, PDE7A, PDE9A, PDK4, PDLIM2, PDZK1, PEAK1, PECAM1, PEG10, PFKM, PFN1, PGA5, PGAP2, PGC, PGF, PGGHG, PHC1, PHC2, PHETA1, PHEX, PHF1, PHF19, PHLDA1, PHLDB1, PHYHD1, PIR, PITPNM1, PITPNM2, PJA1, PKIA, PKNOX2, PLA2G12B, PLA2R1, PLAGL1, PLAGL2, PLAT, PLAUR, PLB1, PLCE1, PLCXD2, PLD1, PLD2, PLEK2, PLEKHG1, PLEKHG4B, PLEKHG5, PLEKHG6, PLEKHM3, PLEKHN1, PLET1, PLOD1, PLP1, PLPP1, PLSCR3, PLXNA2, PLXNB1, PLXNB2, PLXND1, PM20D1, PMEPA1, PNCK, PNPLA2, POLE4, POLI, PON2, POPDC1, POSTN, POU2F2, POU6F1, PPARG, PPDPF, PPIC, PPM1J, PPM1M, PPP1R14C, PPP1R16A, PPP1R9B, PPP2R5B, PPP4R4, PRAF2, PRCD, PREX1, PREX2, PRICKLE1, PRICKLE3, PRKAB2, PRKCE, PRKD2, PRKG1, PROB1, PROC, PROCR, PROM2, PROSER2, PRPF40B, PRPH, PRR15, PRRG4, PRRT1B, PRRT3, PRSS12, PRSS16, PRSS35, PRTFDC1, PRXL2C, PSAT1, PSD3, PSME2, PSRC1, PTAFR, PTGFR, PTH1R, PTPN1, PTPRD, PTPRN, PTPRU, PTPRZ1, PWWP2B, PXDC1, PXDN, PYCR1, QPRT, R3HDML, RAB19, RAB20, RAB31, RAB34, RAB36, RAB3A, RAB4A, RAB6B, RAB7B, RAI1, RAP1GAP2, RAPGEF3, RARA, RASAL3, RASD1, RASSF10, RASSF2, RBKS, RBP4, RBPMS, RCN3, RDH11, REC114, RELB, RELN, REM2, REPS1, RFX2, RFX3, RFX5, RGS12, RGS19, RHBDF1, RHBDF2, RHBDL1, RHBDL2, RHBG, RHOBTB1, RHPN1, RIBC1, RIC8B, RIN2, RIPOR1, RIPOR2, RNASE1, RNASE4, RNASET2, RND1, RNF103, RNF128, RNF144B, RNF149, RNF152, RNF182, RNF183, RNF215, RNF217, RNF24, RNF43, RNFT2, ROR1, RORA, RPL3L, RPP25, RPS6KA5, RRAD, RRAS, RSAD2, RSPO1, RTKN, RTL5, RTN4RL1, RXRA, RYR2, S100A1, S100A12, S100A13, S100A5, S100A6, S100A8, S100A9, S100B, SAG, SALL3, SAMD11, SAMD15, SAMD4A, SAMD5, SATB2, SAXO6, SBK1, SCAMP5, SCARA3, SCARF2, SCMH1, SCML2, SCML4, SCNN1D, SDC3, SDF2L1, SEC23A, SELENBP1, SELENOM, SELENON, SELENOP, SELENOW, SELL, SEMA3C, SEMA3D, SEMA3E, SEMA3G, SEMA4D, SEMA4F, SEMA4G, SEMA5A, SEMA6B, SEMA7A, SERINC2, SERPINA1, SERPINB10, SERPINB2, SERPINB6, SERPINB7, SERPINC1, SERPINE1, SERPINF2, SERPING1, SERTAD2, SERTAD4, SERTM2, SFT2D2, SGCB, SGCE, SGIP1, SGPP1, SGSM3, SGTB, SH2D2A, SH3BGR, SH3BGRL, SH3BP1, SH3BP2, SH3BP5, SH3PXD2B, SH3RF1, SH3YL1, SHC3, SHF, SHISA4, SHISA9, SHOX2, SHROOM3, SIDT1, SIK2, SIPA1, SIPA1L1, SIRPA, SIX1, SIX5, SKIDA1, SKP2, SLC13A3, SLC15A1, SLC16A14, SLC16A3, SLC16A8, SLC17A9, SLC19A3, SLC1A1, SLC1A3, SLC1A5, SLC20A2, SLC22A15, SLC22A17, SLC23A1, SLC25A12, SLC25A20, SLC25A21, SLC26A1, SLC26A3, SLC26A9, SLC27A2, SLC27A3, SLC29A1, SLC30A4, SLC35E2B, SLC35G2, SLC38A2, SLC38A3, SLC38A5, SLC39A10, SLC39A13, SLC39A5, SLC39A6, SLC39A8, SLC41A1, SLC41A3, SLC44A1, SLC44A3, SLC44A4, SLC45A3, SLC45A4, SLC4A7, SLC4A9, SLC51A, SLC5A5, SLC5A8, SLC60A1, SLC67A1, SLC6A6, SLC6A8, SLC7A1, SLC7A11, SLC7A6, SLC9A3, SLPI, SMAD1, SMAD5, SMAD6, SMAD9, SMARCA1, SMKR1, SMLR1, SMOX, SMPD1, SMTNL2, SOCS1, SORT1, SOWAHC, SOX21, SOX4, SP6, SPAG6, SPARC, SPEF1, SPIN2B, SPNS2, SPOCK2, SPOPL, SPP1, SPTB, SRC, SRD5A1, SRGAP3, SRM, SRPX, SSBP2, SSBP3, SSBP4, SSH1, SSX2IP, ST3GAL1, ST3GAL3, ST6GALNAC1, ST6GALNAC2, ST6GALNAC3, ST6GALNAC4, STAC, STAMBPL1, STAT5A, STAT5B, STAU2, STC1, STEAP1, STEAP2, STEAP3, STK17B, STK26, STK39, STON1, STON2, STOX1, STOX2, STX11, SUCLG2, SUGCT, SULF1, SULT2A1, SULT4A1, SUSD1, SUSD3, SUSD4, SUSD6, SYN1, SYN2, SYNC, SYNPO, SYNPR, TAFA3, TANC1, TANC2, TAOK2, TAP1, TAPBPL, TAT, TBC1D19, TBC1D4, TBX1, TBX2, TCEA3, TCF7L1, TCF7L2, TCIM, TCN2, TCP11, TCP11L2, TCTN3, TEC, TEKT3, TENT5A, TENT5C, TET3, TF, TFCP2L1, TFDP2, TFE3, TFF1, TFRC, TGFB1, TGFB2, TGFBI, TGM2, TGM3, THBS2, THPO, THY1, TIAM2, TICAM2, TIE1, TIFA, TIMD4, TIMP1, TIMP3, TIMP4, TINAGL1, TJAP1, TLCD4, TLCD5, TLE6, TLNRD1, TLR4, TM4SF1, TM4SF4, TM4SF5, TM6SF2, TMC4, TMC8, TMEFF1, TMEM106A, TMEM117, TMEM139, TMEM140, TMEM154, TMEM176B, TMEM184B, TMEM229A, TMEM229B, TMEM231, TMEM237, TMEM243, TMEM244, TMEM263, TMEM35A, TMEM38A, TMEM40, TMEM63B, TMEM65, TMEM72, TMEM82, TMEM98, TMOD2, TMPRSS2, TMSB10, TMSB4X, TNFAIP8, TNFRSF12A, TNFRSF1A, TNFRSF1B, TNFSF12, TNFSF9, TNIP2, TNK2, TNS2, TNS4, TNXB, TOR3A, TP53, TP53I13, TP63, TPM2, TPM4, TPPP, TRAM2, TRIM14, TRIM25, TRIM3, TRIM40, TRIM47, TRIM8, TRIP6, TRIQK, TRPM8, TRPS1, TRPV4, TRPV5, TRPV6, TSC22D3, TSEN34, TSKU, TSPAN2, TSPAN33, TSPAN7, TTC13, TTC21A, TTC28, TTC7B, TTYH2, TUBB2B, TXNIP, UBALD2, UBE2B, UBE2L6, UCP3, UGT8, UHRF1, ULK1, UNC45B, UNC5B, UNC5D, UPK1B, UPK2, UPK3B, UPK3BL2, URAD, UROC1, UROD, USP18, USP2, USP35, USP43, USP51, VAMP1, VASN, VCAN, VGF, VIL1, VKORC1, VNN2, VPS37D, VSIG1, VSIG10, VSIR, VTCN1, VTN, VWCE, WDFY4, WDR31, WDR54, WFIKKN1, WHRN, WNK2, WNK4, WNT2B, WNT4, WNT7B, WNT9A, WWC3, WWTR1, XKRX, XRRA1, YDJC, YPEL2, ZBTB38, ZBTB4, ZBTB8B, ZC3H12C, ZC3H12D, ZCCHC24, ZDHHC13, ZDHHC8, ZFPM1, ZMYM3, ZNF133, ZNF185, ZNF25, ZNF260, ZNF296, ZNF34, ZNF35, ZNF444, ZNF462, ZNF512, ZNF514, ZNF536, ZNF629, ZNF662, ZNF672, ZNF697, ZNF704, ZNF76, ZNF768, ZNF792, ZNRF1, ZNRF3, ZSCAN2, ZSCAN9, ZSWIM6, ZYX
Column: 12864_2019_6044_MOESM4_ESM.xlsx-Foglio1-Supplemental_Table_4
Caption: (from Day 10 to Day 12 in pigs, and from Day 12 to Day 1**4**)  Table S4. Comparison of DEGs in the elongating embryos between pigs and sheeps. (XLSX 133 kb)

Paper: PMC6714402 (part 3 of 4)
